Source: Rummagene, which extracts columns of genes from supplementary tables. Genes are given as human symbols even where the study used another organism, and not in the table's order.

Genes (103): DDX5 PSMB1 PAK1 ATRX CHD6 EWSR1 SRGAP1 WNK1 FOXO3 COL5A2 NFE2L2 DICER1 H4C9 CLTC NUMA1 TFDP2 MYH14 EXT1 CSMD1 ARNT FGF23 SERPINA7 IFNGR1 PDE4DIP E2F3 H2BC11 GMPS FH KALRN EPOR EPHA5 KDM5A GATA3 EIF4A2 AFF2 TNFSF11 MECOM GSTP1 ELOC CIC TOP2A FAT3 CYP19A1 SLC34A2 GABRA6 RAD51D INPP4A MST1R BCL2L1 ANKRD30B ACIN1 IKZF2 YAP1 NOS3 DNM2 MACF1 FANCG PTPRT BCL2L11 MAPK1 PIK3C3 MLH3 CASP8 TXNIP ZNF384 C3orf70 REL ACVR1B PREX2 AKT1 HOXA13 RINT1 CD5L HEY1 PRKAR1A NCOA3 XRCC2 KLK1 CBR1 RXRA OR2T4 ROBO2 IDH2 ATP1A1 ADGRL2 SNX29 SHH ZNF804B PALB2 TRIM58 HSPD1 ERBB2 CDK12 TBX3 SH3PXD2A SERPINB4 SVEP1 PIK3CG PDGFRA SOCS1 PLXNB2 MN1 USP8
Column: 41467_2025_57988_MOESM5_ESM.xlsx-Sheet1-Gene_ID

Genes (102): PTCH1 DNMT1 ROBO3 SOX2 H2BC12 HSPH1 MAD1L1 CYP1A1 SETBP1 H3-4 GATA1 ACTB ASCL4 RYR1 GUSB TRIO NFKBIA CHD8 EPHB1 RNF43 APEX1 RAD52 PRF1 SYNCRIP MNDA EME2 IGF1R PDGFB KAT6A IKZF3 SI KMT2A SOD2 BRD2 OR4A15 HOXA3 INPPL1 LPP KRTAP5-5 MAX RELN PNRC1 TNN CD74 LSMEM1 CDK6 TCF12 FLCN MUTYH EIF4G3 NOTCH4 EXT2 FGF6 FOXQ1 VEZF1 NUP107 YY1AP1 SLCO1B3 EZR PTPRU CBFB JAK1 PSMB5 PIK3CA CRKL TCF7L2 ZMAT3 FANCL BCOR WNT5A COL5A3 SRGAP3 KDM5C MEF2C NCOA4 SETD2 H1-2 TSC1 FAT4 GNAQ EBF1 EPPK1 AURKA AKT2 TFE3 PIM1 ERBB3 ALK PRKN AFF3 TYMS DNMT3A MYH9 PAK3 PIK3R1 DEK GNA13 CBR3 ATP2B3 CSMD3 BCL3 CNOT3
Column: 41467_2025_57988_MOESM5_ESM.xlsx-Sheet1-Unnamed_1

Genes (100): GNG2 H1-3 FANCM NCOR2 SOS1 FLT1 TYR COPS2 RPTOR PRKAA1 PASK CBL MGA IKBKE INSR ECT2L SLIT1 C8orf34 NQO1 CILK1 EZH2 MYO3A TP53BP1 H3-3A F8 RFC1 SF3B1 BRSK1 ROCK1 MNX1 MAGI2 TGFBR1 ELAC2 SYNE1 EPHB6 TRPC5 OR4C6 CDA RYR2 HLA-A H2BC17 NUP210 PIK3R2 VIM CHD9 MYC FCGR1A DNMT3B KAT6B SRSF2 CDK8 COL26A1 ESR1 CSNK1A1 CNOT4 EPS15 SETDB1 FLG AURKB PARP1 PTGS1 BAZ2B JAK2 MCL1 BRD3 DOT1L ZBTB16 BCL6 PTCH2 SOX9 APOBEC3B BLM PKD1L2 ACTG1 CYP1B1 TSC2 GATA2 FRMPD4 PIK3CB LRTM3 IL10 AKT3 ASH1L ABCA13 TCF3 KDM6A LRP2 GNAS WSCD2 AHNAK L3MBTL1 HOXA9 RAB35 RAD54L DHX35 POLQ CSF1R NKX2-1 APC PDILT
Column: 41467_2025_57988_MOESM5_ESM.xlsx-Sheet1-Unnamed_2

Genes (102): CNTN1 CACNA1E AMER1 AXIN1 PTPN11 ZC3H11A PMS1 TAF1 H3-3B CPS1 MYCL WWOX TP63 TCF4 FAM131B CTCF BRWD1 ASMTL RPGR KDR GPC3 UBE2D2 TSHR CCND1 ERBB4 LAMA2 ABCB1 CYP2A13 KMT2C SRSF7 OR5L2 PER1 LRP4 FLI1 FLT3 SBDS GRIN2A ARAP3 GFRAL H1-4 ERBIN SF1 POM121 BCL9 MYOD1 MSH4 RAC2 THBS2 AKAP9 ICOSLG RARA PRKCB CSNK1G3 CDH11 RGS3 CCNA1 NOTCH1 ACTG2 EED H3C2 IKZF1 TRRAP NCSTN BBC3 ELF1 MDM2 IL1RAPL1 NUP93 RUNX1 PTEN TET2 CHFR EIF1AX FAS SPOP FBXW7 EML4 PAX5 CDKN1A SOX10 HOXC13 IRF4 SIN3A DOCK2 AR BMPR1A PKHD1 HLA-B PTGS2 KIT MIB1 SLIT2 SLX4 DHX9 KCNJ5 FUS FCGR2A VTCN1 PAX3 NR1I2 MAML2 ARAF
Column: 41467_2025_57988_MOESM5_ESM.xlsx-Sheet1-Unnamed_3

Genes (101): BCORL1 TAF15 CNTN5 H2AC6 GIGYF1 CTLA4 ALB PRKCI PTPRD CCNB3 IL7R TCL1A ABRAXAS1 PAX7 PLAG1 DOCK7 ADGRA2 MYCN CDH18 SLC16A1 SCUBE2 RAD21 ELF3 MPL ARFGEF1 BRAF IRF6 EMSY SF3A1 FGFR2 SMARCD1 CCND2 ID3 WASF3 CHI3L1 FXR1 H3C3 ERCC2 NR2F2 CADM2 ARID1A KEAP1 FLNC WWP1 ACVR2A CTNNA1 NOTCH2 BRCA1 CDKN1B UBR5 RB1 AXIN2 U2AF1 SRC HLA-C TP73 NUP98 TJP1 STAG1 SDHA ERCC1 PMS2 EEF1A1 FCGR2B IL21R FAM135B RAF1 CYP2C8 MDM4 MIOS SMAD2 MAML3 KCNQ2 BTLA LRP5 TSHZ2 EPC1 FLT4 SOX17 TGFBR2 OR6F1 ZFHX3 FAT1 LATS1 NAP1L1 ASPM PGR KRAS NDUFA13 GRM3 HOXD11 BBS9 MSN DIAPH1 RPS6KB1 POM121L12 H3-5 PBRM1 ABCC1 PTPN13 RHEB
Column: 41467_2025_57988_MOESM5_ESM.xlsx-Sheet1-Unnamed_4

Genes (101): MED12 INPP4B MAP2K1 HCLS1 RAD54B PLCB1 EP300 STAT1 POU2AF1 NOTCH3 HLF AXL FMN2 TAF1L ABCC11 WDR90 ZFP36L1 DIS3L2 PHF1 TMEM127 CHN1 ASTN1 CCT3 ERCC3 EGFL7 ARFGEF2 TTF1 CCND3 RET CALR SFPQ MAP3K13 HOXD13 MSR1 TSHZ3 UGT1A1 SDHAF2 ARID1B NR4A2 BCAS1 ESR2 AMOT NAV3 GPS2 H3C4 IL6 RBM10 MRTFA STAG2 FOXA1 HDAC1 CDKN2B BRCA2 CDK4 SPEN MYD88 H2AC11 PCK1 SUCLG1 SMARCE1 CNTNAP1 KDM2B ACVRL1 MRE11 CRLF2 LRP1B RHOH FANCA EPHA1 P2RY8 CTNNA2 SLC1A2 TEC CUL3 ELMO1 RPS6KB2 DPYD PRKDC POLD1 BUB1 NFATC4 PTPN2 IRS1 FYN PC TLE1 FGFR3 FAT2 SMAD3 RAC1 SDC4 TPM3 OBSCN LATS2 FCGR3A VEGFA IFITM3 BCR WWP2 GKN2 LRP6
Column: 41467_2025_57988_MOESM5_ESM.xlsx-Sheet1-Unnamed_5

Genes (101): PCDH18 TPR ASXL2 GPX1 CDKN2C MS4A1 KEL ELN WDTC1 EPAS1 ERCC4 CDH23 ETS1 FN1 SMC1A NBN RANBP2 PHF6 ROS1 MEF2B CYP2D6 CIITA HMCN1 POLE RHOT1 BCL10 TLL2 TENT5C HGF LRRC7 CCT5 SEC31A LCP1 EGR3 CCNE1 SLC22A16 ZFP36L2 OGDH FGFR4 SMAD4 H2AC16 CRNKL1 IL6ST STAT3 PRRX1 MET ARID2 RAD50 PLCG1 BRD4 HCN1 XIAP CAMTA1 TAL1 ANGPT1 FOXL2 MTHFR GLB1L3 TENM3 HSD3B1 FCRL4 CDKN2A MAPK3 FGF19 RECQL NPM1 NRG1 PDCD1 EPHA4 IRF2 B2M CNTNAP5 RSPO2 KNSTRN SGCZ PPM1D IGF1 ITGB3 ARHGAP29 SDHB UMPS FZD1 CYLD DLC1 CTNND1 H3C7 P4HB CDK13 SPRR3 NCAM2 ADAM29 PTPRB ABCC2 BIRC3 NFE2L3 VHL DRGX TMPRSS2 FANCC MAF CYP3A4
Column: 41467_2025_57988_MOESM5_ESM.xlsx-Sheet1-Unnamed_6

Genes (102): HDAC4 SEMA3A MTRR SDHC ETV1 TERT CD274 CHD1 ABCG2 PTPRK UPF3B FOXP1 RASA1 MTOR BCL11A HNF1A OMD ZNF521 ATIC CASP1 COL1A1 PCSK6 ERCC5 RIT1 HNF1B MCC KIF5B EPCAM PIK3C2A CREBBP PDCD1LG2 GLI1 CLDN18 ADAMTS5 FGF3 SLC67A1 RECQL4 IRS2 BAP1 TBL1XR1 H2AC17 SGK1 IMPG1 CYP3A5 CCT6B ARHGAP35 NKX3-1 SPSB4 TLR4 RAD51 PPP1R17 NUTM1 LRRK2 STK11 TNFAIP3 ITK G3BP1 DAXX MLLT3 RSPO3 TP53 TUBA3C MAP2K2 LEF1 EIF2AK3 FGF10 DTX1 NSD2 DMD FANCD2 GRB7 CEBPA SMC1B ANK3 NCF2 TRAF2 NRP2 NSD1 BRIP1 SMARCA4 H3C8 HSP90AA1 NCOR1 POT1 BMPR2 MEN1 FNDC4 PLCG2 GNA11 ASXL1 CUX1 CRTC1 MSH2 BRINP3 XPC WRN PRX SUCLG2 IGF2 EPHA7 ZFPM2 PABPC1
Column: 41467_2025_57988_MOESM5_ESM.xlsx-Sheet1-Unnamed_7

Genes (101): PTPRO NSD3 ETV5 SUFU RHOA BNC2 WT1 FANCE ITSN1 DNAH6 SH2B3 IGF2R PPP6C BARD1 TLX3 TBX15 PPP2R1A DDR1 AGO3 HSP90AB1 CLP1 NRAS PLK1 PIK3C2B FGF12 ZNF638 RUNX1T1 PABPC3 CTNNB1 SDHD ATP11B NCF4 TRAF7 MCM3 EPHA2 TNFRSF14 XRCC1 HDAC9 USH2A MUC5B DCC FAP ATM PSG2 GLI2 CSF1 FOXA2 SLC22A2 GSK3B ZIC3 HNRNPDL ABL2 MMP11 RNASEL PCSK7 LYN TET1 CHD1L SULT1A1 CDC73 RAD51B HOXB13 MAP2K4 ING1 SPTA1 CHEK1 MSH3 NRXN1 MITF ADCY1 FGF4 HRAS PDGFRB SNCAIP BCL11B ERG OPCML KLF4 H3C10 NTRK1 SMARCB1 G3BP2 C1QA CXCR4 EPHB2 NTHL1 ARID4B RASGRP1 DUSP22 NLRC3 NF1 CD22 TUBB3 COL2A1 LGALS8 FUBP1 JAK3 SEMA3E CASQ2 BTK ANKRD11
Column: 41467_2025_57988_MOESM5_ESM.xlsx-Sheet1-Unnamed_8

Genes (102): MSH6 NOD1 PTPRS IGLL5 MYH11 H2BC5 PDK1 ATP12A CHD4 NCK1 BPTF DDR2 OR11G2 CD33 TUSC3 H3C11 EPHA3 FANCF CSF3R JARID2 ANKRD30A ZNF217 USP6 SERPINB3 GAB2 GLI3 SLC22A3 EIF3A RUNX2 SUZ12 RICTOR LZTS1 WIPF1 BCL2A1 LIFR ACACA MMP2 TFDP1 COL5A1 SEMA6A ABL1 ERRFI1 KLHL6 PAG1 CDH1 ZNF750 HOXA11 ATR HSPA8 SNTG1 INHBA CARD11 PRDM16 CHEK2 NTM NF2 XRCC3 PIK3C2G ARID5B GSTM5 TBX22 EPHB4 FGF14 MDC1 AFF1 GALNT12 NTRK2 PLXNA1 SRD5A2 EGFR NTRK3 IFNG TMEM132D C1S CYBA SMO CBLB FASLG PSIP1 DYSF ETV6 ROBO1 SH2D1A RBL1 TRIM24 DDX3X IDH1 XPO1 CLSPN MAP3K1 FOXO1 FGFR1 JUN HECW1 RAD51C BCL2 SYK MLH1 PDCD11 PRDM1 TOP1 DNAJB1
Column: 41467_2025_57988_MOESM5_ESM.xlsx-Sheet1-Unnamed_9

Genes (20): LRP1B MYC GRIN2A MLH3 PTEN CYP2D6 KMT2C HRAS EPHA3 NOTCH3 ARID1B FAT1 RB1 EGFR EP300 ATR PIK3CA TP53 CCNE1 CTNNA1
Column: 41467_2025_57988_MOESM7_ESM.xlsx-figure_2-Unnamed_12

Paper: PMC11928511
